Paper: PMC3724940
Gene lists read by software from the paper's tables and supplementary files (Rummagene). Names were converted to human gene symbols, whatever the organism studied; row order is not kept.

Column: pone.0069624.s003.docx-0-ID
Caption: List of genes from selected subnetworks. (DOCX)  Click here for additional data file
Genes (40): ATP5F1C, ATP5F1D, CCL19, CCL2, CCR5, COX5A, COX5B, COX6A1, COX6A2, COX7A2, COX8A, CXCL1, CXCL12, CXCL13, CYC1, H2AC1, H2AC13, H2AC16, H2AC18, H2AC20, H2AC25, H2AX, H3C8, H4C2, NDUFA8, NDUFA9, NDUFAB1, NDUFB2, NDUFB6, NDUFB7, NDUFB8, NDUFS3, NDUFS6, NDUFS7, NDUFS8, NDUFV1, NDUFV3, UQCRFS1, UQCRH, UQCRQ
